Gene lists read by software from the paper's tables and supplementary files (Rummagene). Names were converted to human gene symbols, whatever the organism studied; row order is not kept.

Genes (39): VIM, HSPA5, LDHB, TPI1, FHL2, GPI, FLNA, CALD1, ACTN4, HSP90AA1, LDHA, HSP90B1, CCT8, SPTBN1, HNRNPK, CLTC, PKM, ANXA2, MYH10, CAPZB, HSP90AB1, HSPD1, ENO1, LIMA1, DBN1, AKAP12, PGK1, CANX, TCP1, RPS3, EEF2, PLEC, FLNB, P4HB, ATP1A1, MYH9, YWHAE, RPL7, RRM1
Column: fonc-11-618764.nxml--Function
Caption: further explored. In order to investigate this question, we conducted mass spectrometric analysis experiments (**Table 1**)  Analysis of protein interaction about Girdin in MSprotein foldingCCT8CANXTCP1P4HBglycolytic processENO1PKMPGK1GPITPI1LDHALDHBactin cytoskeleton organizationMYH9FLNBLIMA1PLECCALD1DBN1CAPZBVIMACTN4regulation of cell deathRPS3FHL2HSP90AB1HSP90B1HSPA5YWHAEHNRNPKtranslational elongationRPL7EEF2nucleotide biosynthetic processATP1A1protein complex biogenesisRRM1FLNAHSPD1intracellular transportHSP90AA1CLTCMYH10blood vessel developmentANXA2protein targetingSPTBN1AKAP12

Paper: PMC8039524
